Gene lists read by software from the paper's tables and supplementary files (Rummagene). Names were converted to human gene symbols, whatever the organism studied; row order is not kept.

Genes (20): CCDC88A, TYROBP, PELI1, RGCC, IL33, APOBEC3C, PLA2G4A, MFGE8, PTPN22, CSF1, DPYD, EN1, ST8SIA1, MCTP1, C3AR1, DYNC1I1, SYNE3, GAS1, FLI1, SOD2
Column: 41598_2018_27409_MOESM5_ESM.xlsx-Sheet1-Unnamed_1
Caption: 0.05 in either or both of the two breast cancer data sets (Supplementary Table **S4**)  Supplementary Table 4

Genes (19): PRR15L, APOE, EPN3, CLDN7, KRT19, EPCAM, MB, OCLN, ESRP1, ELF3, NEBL, SPINT2, TRPS1, BSPRY, CDH1, MYO6, CLDN4, CLDN3, FXYD3
Column: 41598_2018_27409_MOESM4_ESM.xlsx-Sheet1-Supplementary_Table_3_Component_genes_in_each_gene_set_relevant_to_TNBC_biology
Caption: Supplementary Table 3

Genes (13): TWIST1, TCF3, SNAI2, CDH2, FN1, ACTG2, CTNNA1, CDH1, FOXC2, VIM, JUP, SNAI1, ZEB2
Column: 41598_2018_27409_MOESM4_ESM.xlsx-Sheet1-Unnamed_4
Caption: Supplementary Table 3

Genes (106): TROAP, CENPU, PIMREG, CCNB1, EXO1, UBE2C, CX3CR1, MYBL2, CDCA3, GMPS, GINS1, MPHOSPH8, MCM2, MAD2L1, LMNB1, KIF2C, CMC2, TUBA1B, CFAP69, JHY, CENPF, TUBA1C, TPX2, PTTG1, POLQ, IFT46, NUSAP1, KIF4A, KIF11, MCM10, BIRC5, DLGAP5, LAMB2, CCNB2, OIP5, DDX39A, CENPA, RACGAP1, UBE2S, CCNA2, FEN1, H2AZ1, NUDT1, CENPI, PRC1, ORMDL2, CENPN, CYBRD1, CCT5, CDK1, SESN1, KIF14, TTK, DSCC1, CENPE, CDC20, GTSE1, SLC7A5, HMGB3, BUB1, KIF20A, NCAPG, CDC25A, TRIP13, JMJD6, HJURP, MELK, TIMELESS, CEP55, MKI67, KIFC1, NDC80, SIRT3, KIF15, WDR19, IFT88, TPT1, KIF18B, BUB1B, AURKB, UBE2N, AURKA, CDCA8, TMPO, SPAG5, PIGV, PARPBP, BLM, KPNA2, RNASEH2A, MCM4, NCAPH, ZWINT, FOXM1, HMMR, STARD13, ESPL1, RAB5IF, PLK1, CDK2, RRM2, CDKN3, ASPM, FRY, BBS1, CCNE2
Column: 41598_2018_27409_MOESM4_ESM.xlsx-Sheet1-Unnamed_8
Caption: Supplementary Table 3

Genes (15): STK10, BTK, FYN, ZAP70, CSF1R, HCK, MAP4K1, STK17A, STK17B, ITK, LYN, PRKCB, PRKCQ, LCK, PIM2
Column: 41598_2018_27409_MOESM4_ESM.xlsx-Sheet1-Unnamed_12
Caption: Supplementary Table 3

Genes (12): MELK, PBK, BUB1B, PLK4, TTK, CHEK1, AURKB, AURKA, BUB1, PLK1, NEK2, CDK1
Column: 41598_2018_27409_MOESM4_ESM.xlsx-Sheet1-Unnamed_16
Caption: Supplementary Table 3

Genes (214): CHAT, FN1, RGCC, TBX5, ZNF600, PLXDC2, MFGE8, SRGAP1, PCSK9, TRNP1, CNTN1, BEX5, KRT7, TUFT1, TAAR9, TP53I3, PRICKLE1, IRS1, PGAP1, SAMD4A, ARHGEF6, XK, MAGEA6, ARL9, AASS, GPRC5A, RGS9BP, USH2A, TSSC4, ZNF19, THBS1, CYP4X1, BLTP3B, PTPN22, ZNF831, PELI1, ADAMTS6, CITED2, ST8SIA1, DAAM1, PRAG1, TRNAU1AP, IGSF10, PDK4, MCTP2, GPR17, PLAU, MTNR1B, DPYD, HBD, DDX60, NANOS1, PATJ, DYNC1I1, KRT32, SLC1A1, B4GALT6, SRRD, EVA1C, SULT1E1, ADCK5, UCN2, ANGPT1, MCTP1, ZNF572, ALDH1A3, HBEGF, NRG1, MSS51, ANXA3, SLC7A7, CASKIN2, TBC1D24, METRNL, CD24, TMPRSS13, DDN, CLDN19, ARSF, NR4A2, FLII, DNAH14, CHPT1, CCDC170, PSD3, TMT1A, ZNF646, CACNB4, DDC, FLI1, SYNE3, SOD2, TMEM132B, TRIM9, TNFRSF13C, RSPH1, CAPSL, PLD1, APOBEC3C, DAW1, TRPV6, ARRDC4, ZNF649, FCMR, GREM1, SLC27A2, RIPK1, NAGK, GDA, ACTR6, PCDHAC1, CFLAR, KANK4, LZTS1, EPPK1, S100A11, CCDC88A, MRTFA, PIK3R3, MGARP, CDK20, ZNF268, KRT16, SMAD9, HTR1A, HAPLN2, C1orf116, TMEM45A, EN1, CFAP54, CAPN10, LIMK2, PDLIM2, ADAMTS15, TENT5B, HORMAD1, CLDN1, JUN, C3AR1, SNAI2, G0S2, RTL10, GDF5, XAGE3, AMOTL2, FAP, SCG5, PLA2G4A, SERPINA3, HEY1, FAM186A, GPR83, TMEFF1, MYH3, GPR101, MGP, CES1, BCO2, ARID3A, C19orf33, CDADC1, PGBD3, VAV3, DDX25, PBOV1, KCNA6, NUDT14, RPS4Y1, GBP5, DMBT1, GPR160, SERPIND1, CFAP53, IL1R2, LGR5, TYROBP, PLA1A, PTEN, KRT18, FSTL3, LAMC2, KRT80, LAMB3, IL33, DAB1, SYT3, ZNF468, HAS2, FDXACB1, DNAJC12, HMGCS1, MAP7D2, GPRIN3, CSF1, HSD11B2, F3, KRT17, SH3RF1, ATMIN, ARHGAP27, L1CAM, FBXL7, ESYT3, MDGA1, GC, GTF2H2, QTRT1, GAS1, ASGR1, NEBL, EPHA2, KHNYN, IL36R, DEPTOR
Column: 41598_2018_27409_MOESM2_ESM.xlsx-Supplementary_fig_1-Unnamed_2
Caption: 2A, and all genes in the Matrigel gene signature are listed in Supplementary Table **S1**  Supplementary Table 1

Paper: PMC6013474
